Gene lists read by software from the paper's tables and supplementary files (Rummagene). Names were converted to human gene symbols, whatever the organism studied; row order is not kept.

Genes (6): ALOX15B, ALOX5, ALOX12, ALOX15, ALOX12B, ALOXE3
Column: molecules-25-05144.nxml--ALOX_Gene

Paper: PMC7663840
